Paper: PMC12869029 (part 1 of 2)
Source: Rummagene, which extracts columns of genes from supplementary tables. Genes are given as human symbols even where the study used another organism, and not in the table's order.

Column: mmc1.xlsx-LGG-gene
Genes (1868): ABCA12, ABCA13, ABCB11, ABCC3, ABCC8, ABI3, ACADL, ACCS, ACE, ACOT12, ACP3, ACSM4, ACSS3, ACTG2, ACTL6B, ACTN1, ADA2, ADAM12, ADAM19, ADAM29, ADAM33, ADAMDEC1, ADAMTS1, ADAMTS14, ADAMTS16, ADAMTS18, ADAMTS20, ADAMTS3, ADAMTS7, ADAMTSL4, ADGB, ADGRD2, ADGRE1, ADGRE2, ADGRE3, ADGRE5, ADGRG5, ADGRL2, ADH4, ADIG, ADM, ADM2, ADPRH, ADRA1D, AEBP1, AFAP1L1, AFF2, AFP, AGBL2, AGTR1, AHNAK2, AHR, AJUBA, AK7, ALDH1A3, ALDH3A1, ALOX12B, ALOX15B, ALOX5, ALOX5AP, ALPK1, ALPK2, ALPK3, AMER3, AMIGO2, ANG, ANGPT1, ANGPT2, ANGPTL4, ANGPTL7, ANKEF1, ANKK1, ANKRD22, ANKRD45, ANKRD53, ANKRD66, ANO9, ANTXR2, ANXA1, ANXA2, ANXA5, AOX1, AP1S3, APCDD1L, APLN, APLNR, APOB, APOBEC3A, APOBEC3B, APOBEC3C, APOBEC3D, APOBEC3F, APOBEC3G, APOBR, APOC2, APOL1, APOL2, APOL4, APOL6, AQP1, AQP2, AQP3, AQP5, AQP9, ARAP3, ARC, ARHGAP15, ARHGAP18, ARHGAP29, ARHGEF35, ARHGEF5, ARID5A, ARL4C, ARL9, ARSD, ARSF, ARSI, ARSJ, ASB5, ASCL2, ASF1B, ASPM, ASPN, ATCAY, ATF3, ATP1B4, ATP2A3, ATP8B1, AVIL, B3GNT5, B3GNT7, B3GNT8, BACE2, BANK1, BATF, BATF2, BATF3, BCAT1, BCL2A1, BCL2L12, BCL3, BDKRB1, BDKRB2, BEST4, BGN, BHLHE40, BIRC3, BIRC5, BMAL2, BMP2, BMP5, BNC2, BST1, BST2, BTBD17, BTBD19, BTLA, BTN2A2, C10orf105, C11orf21, C16orf54, C1QA, C1QB, C1QC, C1QTNF1, C1R, C1RL, C1S, C1orf87, C2, C22orf15, C2CD4A, C2CD4B, C2orf66, C3, C3orf52, C4B, C4BPA, C5AR1, C6, C6orf118, C6orf132, C6orf141, C7orf57, C8orf88, CA13, CA2, CA3, CABP1, CABP4, CACNG2, CACNG5, CALHM6, CAPG, CAPN12, CAPN5, CAPN6, CAPNS2, CAPS, CAPSL, CARD16, CASP1, CASP4, CASP5, CASP6, CASP8, CATIP, CATSPER1, CATSPERB, CAV1, CAV2, CAVIN1, CAVIN3, CBLN1, CBLN2, CCDC152, CCDC175, CCDC182, CCDC190, CCDC194, CCDC33, CCDC8, CCDC81, CCDC89, CCDC92B, CCER2, CCKAR, CCKBR, CCL2, CCL20, CCL22, CCL4L2, CCL5, CCN1, CCN2, CCN4, CCNB1, CCR1, CCR2, CCR3, CCR4, CCR5, CCR7, CCRL2, CD101, CD109, CD14, CD163, CD180, CD19, CD1E, CD2, CD200R1, CD226, CD247, CD248, CD274, CD276, CD28, CD300C, CD300E, CD300LB, CD300LF, CD300LG, CD302, CD3D, CD3E, CD3G, CD40LG, CD44, CD48, CD5, CD52, CD58, CD6, CD69, CD7, CD70, CD72, CD74, CD79B, CD80, CD8A, CD8B, CD93, CD96, CDC20, CDC42BPG, CDC42EP5, CDC45, CDC6, CDCA2, CDCP1, CDH18, CDH6, CDHR1, CDHR4, CDKN1A, CEACAM1, CEACAM4, CEBPB, CEBPD, CELA1, CELSR1, CENPA, CENPE, CENPK, CEP112, CEP55, CER1, CES1, CFAP100, CFAP107, CFAP141, CFAP144, CFAP161, CFAP251, CFAP276, CFAP299, CFAP300, CFAP43, CFAP45, CFAP47, CFAP54, CFAP57, CFAP61, CFAP73, CFAP77, CFAP90, CFAP95, CFAP96, CFAP97D2, CFAP99, CFB, CFD, CFH, CFHR3, CFI, CGAS, CHAD, CHGA, CHGB, CHI3L1, CHI3L2, CHODL, CHRM4, CHRNA1, CHRNA4, CHRNA6, CHRNA9, CHRNB4, CHRND, CHST2, CHST6, CHST8, CIBAR2, CIDEA, CIITA, CIMAP1C, CIMAP3, CIMIP2C, CIMIP5, CISH, CITED1, CLCF1, CLCNKA, CLCNKB, CLDN1, CLDN23, CLEC10A, CLEC12A, CLEC17A, CLEC18B, CLEC18C, CLEC2B, CLEC4D, CLEC4F, CLEC5A, CLEC7A, CLECL1, CLIC1, CLIC6, CLNK, CLSPN, CLXN, CMKLR2, CMPK2, CMYA5, CNGA3, CNMD, CNR1, CNTN3, CNTNAP3B, COL12A1, COL13A1, COL14A1, COL15A1, COL18A1, COL1A1, COL1A2, COL21A1, COL22A1, COL27A1, COL3A1, COL4A1, COL4A2, COL5A1, COL5A2, COL5A3, COL6A2, COL6A3, COL8A1, COL8A2, COL9A3, COLEC11, COLEC12, COMP, COXFA4L3, CP, CPA1, CPA4, CPA6, CPLX2, CPNE8, CPQ, CPVL, CRB2, CRISPLD1, CRTAC1, CRTAM, CRYBG1, CSDC2, CSF2RB, CSMD3, CSRP3, CST6, CST7, CSTA, CTF1, CTHRC1, CTLA4, CTSC, CTSS, CTSW, CTSZ, CXCL1, CXCL10, CXCL11, CXCL14, CXCL6, CXCL9, CXCR2, CXCR3, CXCR4, CXCR6, CYBA, CYP17A1, CYP19A1, CYP27B1, CYP4F22, CYP4F3, CYTIP, CYTL1, DACH2, DAPL1, DAPP1, DCDC2, DCDC2C, DCSTAMP, DDIT3, DDIT4L, DDX60L, DEFB134, DENND2D, DEPDC1, DEPP1, DERL3, DES, DGKK, DHH, DHRS7C, DIRAS3, DKK1, DLGAP1, DLGAP5, DLL1, DLL3, DMP1, DMRT1, DMRTA2, DNAAF3, DNAAF6, DNAH11, DNAH3, DNAH5, DNAH9, DNAI3, DNAI4, DNAI7, DNAJB1, DNAJB13, DNAJC22, DNALI1, DOK2, DOK3, DPEP1, DPP4, DPPA4, DPT, DPY19L1, DPYD, DRAXIN, DRC1, DRC7, DSC2, DSCAML1, DSG2, DTX3L, DUSP26, DUSP5, DUSP6, DYDC2, DYNLT4, DYNLT5, DYRK3, E2F7, E2F8, ECHDC2, ECM2, ECRG4, ECSCR, EEF1AKMT3, EFCAB10, EFCAB12, EFEMP1, EFEMP2, EFHC2, EFNB2, EGFLAM, EGFR, EGR1, EHD2, EID3, ELAVL2, ELF4, ELF5, ELFN2, ELK3, EMB, EMILIN1, EMILIN2, EMILIN3, EMP1, EMP3, EN1, EN2, ENO4, ENPEP, ENPP1, ENTPD2, EOMES, EPCIP, EPHA1, EPHA2, EPHX3, EPSTI1, EREG, ERP27, ESM1, ESPNL, ESR2, ESX1, ETV7, EVA1C, EVC, EVC2, EXO1, EXOC3L2, EYA2, EYA4, F11R, F2RL1, F2RL2, F3, FABP5, FABP7, FAM110C, FAM114A1, FAM13C, FAM177B, FAM181A, FAM20A, FAM20C, FAM216B, FAM237B, FAM3B, FAM3D, FAM81B, FAP, FAS, FASLG, FBLIM1, FBLN1, FBLN5, FBLN7, FBN3, FBP1, FBXO17, FBXO39, FCAMR, FCAR, FCER1G, FCGBP, FCGR2A, FCGR2B, FCGR2C, FCGR3A, FCHSD1, FCN3, FCRL3, FCRL5, FCRL6, FERMT1, FERMT3, FEZF1, FGF10, FGFBP2, FGFRL1, FGL2, FHAD1, FILIP1L, FIMP1, FKBP5, FKBP9, FLNA, FLNC, FMO1, FMOD, FN1, FNDC1, FNDC11, FNDC3B, FNDC7, FOLR1, FOS, FOSL1, FOSL2, FOXC2, FOXD2, FOXD3, FOXJ1, FOXL1, FPR1, FPR2, FPR3, FREM2, FRRS1, FRZB, FST, FSTL1, FUCA2, FXYD2, FXYD5, FZD1, FZD6, G0S2, G6PC1, G6PC2, GABBR1, GABRA1, GABRB3, GABRE, GABRG2, GABRR1, GADD45A, GADD45B, GALNT13, GALNT3, GALNT4, GALNT5, GALNT9, GAP43, GAPT, GAS2L2, GAS2L3, GATA3, GATA4, GATA5, GATA6, GBA3, GBP1, GBP2, GBP3, GBP4, GBP5, GBP6, GCH1, GCK, GCM1, GCNT1, GCOM1, GCSAM, GDAP1L1, GDF15, GDF5, GEM, GFI1, GFRA1, GJB2, GJC1, GJD2, GJD3, GLI1, GLIPR1, GLIS3, GLP1R, GLRA1, GLRA3, GLYAT, GMNC, GNG12, GNG5, GNLY, GOLGA6L2, GOLT1A, GPAT3, GPC3, GPNMB, GPR132, GPR139, GPR141, GPR15, GPR157, GPR17, GPR171, GPR174, GPR18, GPR183, GPR3, GPR31, GPR39, GPR55, GPR65, GPR82, GPR84, GPRC5A, GPX8, GRAP2, GRB14, GREB1L, GRIK1, GRIN1, GRIN3A, GSAP, GSC2, GSDMA, GSDMD, GSX2, GUCY2C, GZMA, GZMB, GZMH, GZMK, H1-3, H1-5, H2AC16, H2BC9, H3C6, H3C8, HABP2, HACD4, HAL, HAMP, HAND2, HAPLN1, HBEGF, HCAR1, HCAR2, HCLS1, HCST, HDC, HDHD3, HELB, HELZ2, HERC5, HES6, HFE, HGD, HGF, HILPDA, HJURP, HK3, HLA-A, HLA-B, HLA-C, HLA-DMA, HLA-DMB, HLA-DOA, HLA-DOB, HLA-DPA1, HLA-DPB1, HLA-DQA1, HLA-DQA2, HLA-DQB1, HLA-DQB2, HLA-DRA, HLA-DRB1, HLA-DRB5, HLA-F, HLA-G, HLX, HMGA2, HMOX1, HOATZ, HORMAD2, HOXA1, HOXA10, HOXA11, HOXA2, HOXA3, HOXA5, HOXA7, HOXA9, HOXB13, HOXB2, HOXB3, HOXB4, HOXB5, HOXB6, HOXB7, HOXC10, HOXC4, HOXC6, HOXC8, HOXD10, HOXD13, HOXD9, HP, HPD, HRH1, HRH3, HS3ST3A1, HS3ST3B1, HSD3B7, HSF2BP, HSH2D, HSPA1A, HSPA1B, HSPA6, HSPB1, HSPB6, HSPB7, HSPG2, HTR1A, HTR1D, HTRA3, HTRA4, HYDIN, IBSP, ICAM1, ICAM3, ICOS, IDO1, IER2, IER5L, IFI30, IFI44, IFI6, IFIH1, IFITM10, IFITM3, IFNLR1, IFT56, IGF2, IGF2BP1, IGF2BP2, IGF2BP3, IGFBP2, IGFBP3, IGFBP4, IGFBP5, IGFBP6, IGFBP7, IGFL3, IGFN1, IKZF3, IL10, IL10RA, IL13RA2, IL15, IL18RAP, IL1A, IL1R1, IL1R2, IL1RAP, IL1RN, IL27, IL2RA, IL2RB, IL2RG, IL4I1, IL4R, IL5RA, IL6, IL7, IL7R, IL9, IL9R, INA, INMT, INSM2, INSRR, IQGAP1, IQGAP2, IQGAP3, IQUB, IRAK2, IRF1, IRF7, IRX5, ISG15, ISG20, ISL2, ISLR, ITGA1, ITGA2, ITGA3, ITGA4, ITGA5, ITGA7, ITGAL, ITGB2, ITGB3, ITGB4, ITGB7, ITGBL1, ITIH1, ITK, ITPKC, ITPRID1, ITPRIP, ITPRIPL1, JAG1, JAK3, JAML, JHY, JPH3, JUN, JUNB, KCNB2, KCNC2, KCNE1, KCNE3, KCNE4, KCNIP2, KCNIP3, KCNJ11, KCNJ15, KCNK3, KCNK5, KCNN4, KDELR3, KHDRBS2, KHNYN, KIAA0040, KIF14, KIF18A, KIF20A, KIF23, KIF26A, KIF4A, KIR2DL4, KLF17, KLF6, KLHDC7A, KLHDC7B, KLHDC8A, KLHL14, KLHL4, KLHL6, KLRB1, KLRC2, KLRC3, KLRC4, KLRC4-KLRK1, KLRD1, KMO, KPNA7, KRT18, KRT222, KRT23, KRT31, KRT7, KRT75, KRT80, KSR2, KYNU, L1CAM, LAIR1, LAMA2, LAMB1, LAMB4, LAMC1, LAMC3, LAMP3, LAPTM5, LARGE2, LASP1NB, LATS2, LAX1, LCK, LCP2, LCTL, LDHA, LDLRAD2, LGALS1, LGALS12, LGALS3, LGALS9B, LGI2, LGR6, LGSN, LHFPL7, LHX3, LHX5, LIF, LILRA5, LILRA6, LILRB1, LILRB2, LILRB3, LIMS2, LIPN, LMO2, LMX1A, LORICRIN, LOX, LOXL1, LOXL2, LOXL4, LPAR6, LPIN3, LRAT, LRG1, LRGUK, LRIT2, LRRC15, LRRC18, LRRC2, LRRC25, LRRC32, LRRC36, LRRC55, LRRC61, LRRC66, LRRC71, LRRC9, LRRIQ1, LRRN4CL, LRTM2, LSP1, LTB, LTBP1, LTBP2, LTBR, LTF, LUM, LXN, LY9, LY96, LYN, LYZ, LZTS1, MAB21L1, MACC1, MAFF, MAGEB17, MAK, MALL, MALRD1, MAN1C1, MAOB, MAP1LC3C, MAP2K3, MAP3K19, MAP3K20, MAP3K6, MAP3K7CL, MAP3K8, MARCHF11, MARCHF4, MARVELD1, MBNL3, MCAM, MCEMP1, MCOLN2, MCOLN3, MCTP2, MCUB, MDFIC, MDK, MEDAG, MELK, MEOX2, MEST, METTL1, MFAP2, MFAP4, MFSD6L, MGARP, MGP, MICALL2, MICB, MIOX, MLKL, MMD2, MMEL1, MMP11, MMP14, MMP19, MMP2, MMP25, MMP9, MMRN1, MOCOS, MOGAT2, MORN3, MOXD1, MPP4, MPPED1, MPZL2, MPZL3, MRC2, MRGPRF, MS4A1, MS4A4A, MS4A4E, MS4A6A, MSC, MSLN, MSN, MSR1, MT1A, MT1E, MT1M, MTMR11, MTTP, MUC1, MUC3A, MUCL3, MVP, MX1, MX2, MXRA5, MYBL2, MYBPH, MYCBPAP, MYD88, MYL12A, MYL4, MYL9, MYO1F, MYO1G, MYO5B, MYO5C, MYOD1, MYOF, MYOM3, MYT1L, MYZAP, MZB1, NABP1, NAMPT, NCF1, NCOR2, NCR1, NDNF, NDST4, NEK2, NEK6, NEU4, NEUROD6, NEXN, NFAM1, NFATC2, NFE2L3, NFKBIZ, NGFR, NIBAN1, NID2, NKD1, NKG7, NKX2-5, NKX3-2, NKX6-1, NKX6-3, NLRC5, NLRP12, NLRP6, NME8, NMI, NMNAT3, NMUR2, NNMT, NOG, NOS2, NOX4, NPNT, NPY2R, NR1I2, NR2E1, NRP1, NRSN1, NSG2, NSUN7, NT5C1B, NTNG1, NTS, NUAK2, NUGGC, NUP62CL, NUPR2, NXF3, NYAP2, OAS1, OAS2, OAS3, OASL, OCIAD2, OCSTAMP, OLFM4, OLFML1, OLFML2A, OLFML2B, OLFML3, OLR1, OMP, ONECUT1, OPLAH, OPTC, OR4D1, OR51E1, OSBPL10, OSBPL3, OSCAR, OSMR, OSR1, OSR2, OTOG, OTOS, OTP, OTX1, OXTR, P2RY10, P2RY2, P2RY6, P2RY8, P3H2, P4HA2, PABPC4L, PADI1, PALM3, PALMD, PAMR1, PAPPA2, PARP12, PARP14, PARP15, PARP9, PARVG, PAWR, PAX3, PCDH11X, PCDH11Y, PCDH15, PCDHB1, PCOLCE, PCSK2, PDCD1, PDCD1LG2, PDE6A, PDGFA, PDGFD, PDGFRL, PDLIM1, PDLIM4, PDPN, PDZK1IP1, PEAK3, PHETA2, PHLDA2, PI15, PI4K2B, PID1, PIK3CG, PIK3R6, PIM1, PINLYP, PIPOX, PIRT, PITX1, PITX2, PKHD1L1, PKIB, PLA2G2A, PLA2G2C, PLA2G2D, PLA2G5, PLA2R1, PLAAT5, PLAC8, PLAGL1, PLAT, PLAU, PLAUR, PLB1, PLBD1, PLD5, PLEK, PLEK2, PLEKHA4, PLEKHG4B, PLEKHG6, PLEKHS1, PLK3, PLP2, PLPPR1, PLSCR1, PMEL, PNMA5, PNPLA4, PODNL1, POGLUT3, PON1, POSTN, PPDPFL, PPIC, PPP1R15A, PPP1R1C, PPP1R36, PPP1R3B, PRAME, PRF1, PRICKLE3, PROC, PROK2, PROM1, PROS1, PRR29, PRR33, PRRX2, PRSS23, PRSS33, PSMB9, PSORS1C1, PSORS1C2, PSRC1, PSTPIP2, PTCRA, PTGER2, PTGER4, PTGFRN, PTGIR, PTGS1, PTPN22, PTPN6, PTPN7, PTPRC, PTPRQ, PTPRT, PTTG1, PTX3, PVALB, PXDNL, PYGL, PYHIN1, QNG1, RAB11FIP1, RAB27A, RAB27B, RAB32, RAB34, RAB36, RAB38, RAB42, RAB44, RAB7B, RAC2, RAMP3, RAPGEF4, RARRES1, RARRES2, RASEF, RASL10A, RASSF10, RASSF5, RASSF9, RBM24, RBM46, RBM47, RBMS1, RBP1, RBPMS, RCAN1, RCAN3, RCOR2, RD3, RDH10, RDH5, RDM1, RETN, RFTN1, RGN, RGR, RGS1, RGS13, RGS16, RGS22, RHOD, RHOH, RHOJ, RIBC1, RIBC2, RIMS2, RIN1, RIPK3, RIPOR3, RIPPLY2, RIPPLY3, RNASE2, RNASE3, RNASE4, RNF128, RNF133, RNF135, RNF148, ROPN1L, ROR1, ROR2, RORC, RPL39L, RPRM, RRAD, RRM2, RSAD2, RSPH1, RSPH4A, RTP5, RUBCNL, RUNDC3A, RUNX1, RUNX2, RUNX3, RXFP1, RYR3, S100A10, S100A11, S100A3, S100A4, S100A5, S100A6, S100A8, S100A9, S1PR3, SAA1, SAA2, SACK1G, SAMD3, SAMD9, SAMD9L, SARNP, SASH3, SBK2, SBSPON, SCGB1D2, SCIMP, SCIN, SCML4, SCN3A, SCN4A, SCN7A, SCNN1B, SCNN1G, SCO2, SCRT1, SCYGR1, SDC1, SDC4, SEC14L3, SEC24D, SEC61G, SECTM1, SEL1L3, SELL, SEMA3A, SEMA3E, SEMA3F, SEPTIN14, SERINC2, SERPINA1, SERPINA3, SERPINA5, SERPINB1, SERPINB8, SERPINE1, SERPINF1, SERPING1, SERPINH1, SERTAD1, SERTM2, SEZ6L, SFN, SFRP2, SFRP4, SFTA2, SGMS2, SGSM1, SH2D1A, SH2D2A, SH2D4A, SHC1, SHCBP1, SHD, SHISA7, SHISAL1, SHISAL2A, SHISAL2B, SHOX2, SHROOM3, SIGLEC1, SIGLEC14, SIGLEC7, SIGLEC9, SIRPB1, SIRPB2, SIRPG, SIT1, SIX2, SIX3, SIX6, SKA1, SKAP1, SKAP2, SLA, SLA2, SLAMF1, SLAMF6, SLAMF7, SLAMF8, SLC11A1, SLC12A3, SLC12A7, SLC14A2, SLC16A12, SLC16A3, SLC16A4, SLC16A5, SLC17A8, SLC17A9, SLC1A6, SLC22A6, SLC25A21, SLC25A24, SLC25A45, SLC26A2, SLC26A7, SLC28A1, SLC2A10, SLC34A2, SLC35D3, SLC35F4, SLC43A3, SLC47A1, SLC47A2, SLC52A1, SLC7A10, SLC7A3, SLC9A2, SLC9C1, SLC9C2, SLFN12, SLFN12L, SLFN13, SLITRK1, SMAGP, SMC4, SMCO2, SMCP, SMIM18, SMIM3, SMOC1, SNAI1, SNAP91, SNCG, SNX20, SOAT2, SOCS1, SOCS2, SOCS3, SOD2, SOD3, SOX8, SP100, SP140L, SP5, SP6, SP8, SPA17, SPAG17, SPAG4, SPATA17, SPATA18, SPATA3, SPEF1, SPHK1, SPHKAP, SPI1, SPIB, SPINK5, SPINK8, SPINT1, SPMAP2L, SPN, SPOCD1, SPON2, SPP1, SPRED3, SPRR2G, SPRY1, SPRY2, SPRY4, SQOR, SRGN, SRPX2, SSC5D, SSTR1, SSTR2, SSTR5, ST14, ST6GALNAC2, ST8SIA3, ST8SIA4, STAB1, STAC, STAP1, STAT1, STC1, STEAP1, STEAP3, STK32B, STMND1, STOML3, STRA6, STX11, SULF1, SULT1C2, SUSD2, SVIL, SVOP, SVOPL, SWAP70, SYCE1, SYNC, SYTL3, TAFA3, TAGLN, TAGLN2, TAP1, TASL, TBX21, TBX4, TC2N, TCAF2, TCEA3, TCF23, TCF7, TCIM, TCIRG1, TCL1A, TCN1, TDO2, TEAD2, TEAD3, TEAD4, TEKT1, TENT5A, TENT5B, TES, TEX13D, TEX26, TFAP2C, TFCP2L1, TFEC, TFF3, TFPI2, TGFB2, TGFBI, TGIF1, TGM5, THBD, THBS1, THBS4, THEMIS2, TIFA, TIFAB, TIMD4, TIMP1, TK1, TLR1, TLR2, TLR8, TM4SF1, TMBIM1, TMC3, TMCO4, TMDD1, TMEFF2, TMEM100, TMEM114, TMEM150B, TMEM151B, TMEM154, TMEM176A, TMEM176B, TMEM196, TMEM217, TMEM221, TMEM252, TMEM255B, TMEM37, TMEM61, TMEM71, TMPRSS15, TMPRSS3, TMPRSS7, TMT1B, TNC, TNFAIP2, TNFAIP3, TNFAIP6, TNFAIP8, TNFRSF10A, TNFRSF10C, TNFRSF10D, TNFRSF11B, TNFRSF12A, TNFRSF14, TNFRSF19, TNFRSF1A, TNFRSF1B, TNFRSF4, TNFSF14, TNFSF15, TNFSF8, TNMD, TNNI1, TNNI2, TNNT1, TNR, TOM1L1, TOX3, TP63, TPPP3, TPRG1, TRABD2B, TRAF3IP3, TRAT1, TREM1, TREML2, TREML4, TRIM22, TRIM29, TRIM38, TRIM6, TRIM61, TRIM67, TRIP6, TROAP, TRPM8, TSBP1, TSHR, TSPAN2, TSTD1, TTC12, TTC34, TTC39A, TTR, TTYH3, TUBA1C, TUBAL3, TUBB6, TULP1, TWIST1, TXK, TXLNB, TYMP, TYROBP, UBASH3A, UBQLNL, UBXN10, UCN2, UCP1, ULBP1, ULBP2, ULBP3, UMODL1, UNC79, UNC93B1, UPP1, USH1C, VAMP5, VAMP8, VASN, VAV3, VDR, VEGFA, VENTX, VEPH1, VGF, VGLL2, VGLL3, VIM, VIPR2, VNN1, VNN2, VSTM1, VSTM2A, VSX1, VWA5B1, VWDE, VWF, WARS1, WDR38, WDR72, WEE1, WIPF3, WNT16, WNT7B, WT1, WWTR1, XAF1, XCL1, XCL2, XCR1, XG, XKR7, XKR8, YBX3, ZAP70, ZAR1, ZBP1, ZBTB42, ZC3H12A, ZC3HAV1L, ZDHHC22, ZDHHC23, ZFP36, ZFP36L2, ZMYND10, ZMYND12, ZNF217, ZNF474, ZNF488, ZNF648, ZNF683, ZNF98, ZSCAN10, ZYX

Column: mmc1.xlsx-KIRC-gene
Genes (890): A1CF, AADAC, ABCG2, ABTB3, ACADL, ACBD7, ACE2, ACOD1, ACTBL2, ADAM12, ADAM33, ADAM8, ADAMTS14, ADAMTSL5, ADD2, ADGRB1, ADGRF4, ADGRG3, ADPRHL1, ADRA1D, ADRB3, AGMAT, AGR3, AGTR1, AGXT2, AIM2, AKR1B10, AKR1B15, AKR7A3, ALDH1L2, ALOXE3, AMN, ANGPTL8, ANKFN1, ANKRD1, ANKRD18B, ANLN, ANXA8, AP3B2, APBA2, APCDD1L, APCS, APLP1, APOH, AQP9, ARHGAP40, ARHGDIG, ARHGEF16, ARHGEF4, ARL4C, ARL9, ARSF, ARSI, ARTN, ASCL1, ASGR1, ASIC1, ASPG, ASPM, ATOH8, ATP1A3, ATP2B3, AURKB, AVPR1B, AWAT2, B3GAT1, B4GALNT4, BARX1, BASP1, BBOX1, BCAS1, BCAT1, BCL2A1, BDKRB1, BEAN1, BIRC5, BLACAT1, BLK, BMAL2, BMPER, BNC1, BRINP2, BRINP3, BRS3, BTNL9, BUB1, BUB1B, C10orf90, C14orf180, C19orf81, C1QL4, C1R, C1S, C1orf210, C2, C2CD4A, C2CD4B, C3orf80, C4BPA, C6orf118, C6orf141, CA4, CACNA1B, CACNA1G, CACNG4, CACNG6, CALY, CAMK2A, CAMK2N2, CAPN8, CASKIN1, CASP12, CASP5, CAVIN4, CBS, CCDC146, CCDC91, CCIN, CCL11, CCL13, CCL19, CCL25, CCL26, CCL7, CCL8, CCN5, CCNA1, CCNB2, CCR3, CD19, CD44, CD8B2, CDC20, CDC25C, CDCA3, CDCA5, CDCA7, CDCA8, CDCP1, CDH17, CDH18, CDH9, CDHR4, CDK5R2, CDKN3, CEBPB, CELSR3, CEMIP, CENPA, CENPF, CENPW, CEP55, CES1, CES3, CFH, CFHR1, CFHR3, CH25H, CHAC1, CHAT, CHGA, CHI3L2, CHRDL1, CHRNA9, CHRNB4, CHST4, CHST6, CIBAR2, CIDEC, CILP, CILP2, CKM, CLCA2, CLCNKB, CLDN11, CLDN14, CLDN8, CLEC18B, CLEC18C, CLEC2L, CLGN, CLMP, CLTRN, CLVS2, CNTNAP5, COL10A1, COL11A1, COL16A1, COL19A1, COL1A1, COL22A1, COL5A1, COL6A3, COL7A1, COL8A2, COLGALT2, COMP, CORO2B, COX6B2, CPA4, CPA5, CPEB1, CPLX2, CPNE7, CPXM1, CPZ, CR1, CRABP2, CREB3L1, CRP, CSF2, CSF3, CSMD3, CST2, CTHRC1, CTSK, CTXN3, CUBN, CXCL1, CXCL13, CXCL2, CXCL3, CXCL5, CXCL6, CXCL8, CXCR5, CYP19A1, CYP1B1, CYP26A1, CYP26C1, CYP27C1, CYP2J2, CYP3A4, CYP4A11, CYP4A22, CYP4F3, DAB1, DACH2, DAW1, DCBLD2, DDC, DDIAS, DEPDC1, DERL3, DLGAP5, DLL3, DMBX1, DMRT3, DMRTA2, DNER, DPF1, DPYSL3, DPYSL5, DQX1, DRGX, DRP2, DSC3, DUSP9, E2F7, ECM1, EDNRB, EFNA5, EGFL6, EMILIN1, EN1, EN2, ENTHD1, EPHB2, EPYC, ERC2, ERCC6L, EREG, ERFE, ERN2, ERVV-2, ETV4, EVX1, EXO1, F2, F3, FAM133A, FAM167A, FAM20A, FAP, FBLN1, FBN2, FCER2, FCRL2, FCRL5, FDCSP, FGA, FGF5, FLNC, FMOD, FMR1NB, FNDC4, FOSL1, FOXA2, FOXB1, FOXE1, FOXG1, FOXI2, FOXM1, FRMD5, FRMPD3, FSCN2, FSD1, FTCD, FUT6, FYB2, FZD2, G0S2, G6PC1, G6PC2, GABRA3, GABRB3, GABRG1, GAD1, GAL, GALNT15, GALR1, GALR2, GAS1, GATA4, GBA3, GBX2, GCK, GCKR, GDF5, GDF6, GFPT2, GIPC2, GJB3, GJB6, GLT1D1, GLYATL1, GNB3, GNG4, GOLGA6L2, GOLGA6L7, GPAT3, GPR156, GPR158, GPR173, GPR45, GPR78, GPR84, GPRC5A, GPT, GREM1, GREM2, GRIK4, GRIN2D, GRM3, GRM4, GSG1, GTSE1, GYG2, GYPA, H3C2, HACD1, HAMP, HAO2, HAS1, HAS2, HASPIN, HCAR2, HCAR3, HCN4, HGFAC, HHIPL2, HHLA2, HJURP, HJV, HMGA1, HMGA2, HMGCS2, HMMR, HMSD, HMX3, HOXA13, HOXB13, HOXB9, HOXD12, HP, HPR, HRK, HS3ST2, HS3ST3A1, HS6ST3, HSD11B1, HSD11B2, HTR1D, HTR3A, HTRA4, IBSP, ICAM5, IER3, IFNE, IGDCC4, IGF2BP2, IGF2BP3, IGFBP1, IGFL2, IGFN1, IGL, IGLL1, IGLL5, IL11, IL1A, IL1R2, IL1RN, IL20RB, IL21, IL2RA, IL31RA, IL6, INHA, INHBE, INSRR, INSYN2A, INSYN2B, IQGAP3, IQSEC3, IRF4, ISL2, ITIH1, ITIH2, ITIH3, ITIH4, ITPKA, JSRP1, KCND1, KCNG1, KCNJ6, KCNK17, KCNQ2, KCNS1, KERA, KIAA1549L, KIF14, KIF18B, KIF1A, KIF20A, KIF23, KIF2C, KIF4A, KIF5A, KIRREL3, KLF17, KLHDC7B, KLK10, KLK13, KRABD1, KREMEN2, KRT15, KRT16, KRT17, KRT25, KRT39, KRT40, KRT78, L1CAM, LAIR2, LAMP5, LBP, LCTL, LEMD1, LGALS2, LHX2, LHX8, LIF, LIPI, LMO1, LOXL1, LOXL2, LPO, LRG1, LRP8, LRRC15, LRRN1, LUM, LYPD1, LYPD3, LYPD6, MAGEC3, MAGEL2, MAP1LC3C, MARCO, MAST1, MAT1A, MATN3, MATN4, MCEMP1, MDK, MEGF10, MELK, MELTF, MEST, MFAP2, MFSD2A, MGAM, MGAM2, MIOX, MIXL1, MKI67, MLLT11, MMP10, MMP12, MMP13, MMP17, MMP19, MMP3, MMP7, MMP8, MMP9, MOCOS, MPP2, MRC2, MSC, MUC20, MYBL2, MYBPC2, MYOZ3, MZB1, NALCN, NAT8, NAV3, NCAM1, NCAM2, NCAPG, NCAPH, NCCRP1, NDRG4, NECTIN4, NEK2, NEUROG3, NFKBIZ, NIPAL4, NKX2-5, NKX3-2, NLRP6, NMU, NOTUM, NPC1L1, NPFFR2, NPR3, NPTX1, NPTXR, NPW, NR4A3, NRXN2, NTNG1, NTRK1, NUDT11, NUF2, OBP2A, ODAPH, OLFM2, ONECUT1, ONECUT2, OPN4, OR10AC1, OR13A1, OR2T10, OR2T11, OR2T2, ORM1, ORM2, OSBPL6, OSM, OSR2, OTP, OTX1, P2RX5, P3H3, P4HA3, PADI3, PAEP, PANK1, PANX2, PAX6, PCBP3, PCK1, PCOLCE, PCSK1, PDGFRL, PDIA2, PDK4, PDPN, PEX5L, PHYHIP, PI15, PI3, PIANP, PIK3R6, PIM2, PIMREG, PIP5KL1, PKD1L2, PKLR, PKNOX2, PKP3, PLA2G2A, PLA2G2D, PLAC1, PLAU, PLAUR, PLEKHG4B, PLEKHS1, PLG, PLK1, PLPPR4, PLTP, PLXNA4, PLXNB3, PMAIP1, PNOC, PODNL1, POPDC3, POU2AF1, POU3F2, PPDPFL, PPEF1, PPP1R1A, PPP1R27, PPP2R2C, PRAME, PRG4, PRKCG, PROM2, PROX1, PRRX1, PRRX2, PRSS3, PSAT1, PSD, PSG1, PTGDS, PTGER1, PTGER2, PTPRH, PTPRN, PTPRQ, PTTG1, PTX3, PYCR1, PYDC1, PYGO1, RAB3B, RALYL, RARRES1, RASGRF1, RCOR2, REEP2, REEP6, RELN, REN, RFLNA, RGS17, RGS2, RGS20, RLBP1, RNASE2, ROR2, RORB, ROS1, RRM2, RSPO2, RSPO4, RTBDN, RTL1, RTL3, RUMY3, RUNDC3A, S100A8, SAA1, SAA2, SACK1A, SBSN, SCG2, SCG5, SCGN, SCN3A, SCN4A, SCNN1B, SCNN1G, SEC14L5, SELE, SEMA3A, SEMA3C, SEMA3D, SEMA3E, SEMA7A, SERPINA3, SERPINA7, SERPINA9, SERPINB5, SERPIND1, SERPINE1, SERPINF1, SFN, SFRP2, SFRP5, SGO1, SH3GL3, SHC3, SHCBP1, SHISAL1, SHOX2, SIM2, SIX2, SIX4, SKA1, SLAMF9, SLC12A8, SLC16A12, SLC16A9, SLC17A3, SLC17A4, SLC18A3, SLC22A11, SLC22A12, SLC22A13, SLC22A24, SLC22A31, SLC22A6, SLC22A7, SLC23A3, SLC25A48, SLC26A9, SLC27A2, SLC28A3, SLC34A2, SLC38A5, SLC39A5, SLC47A1, SLC4A3, SLC52A1, SLC5A1, SLC5A10, SLC5A12, SLC5A8, SLC6A13, SLC6A15, SLC6A18, SLC6A19, SLC6A7, SLC7A11, SLC7A5, SLC7A9, SLC8A2, SLCO5A1, SLN, SLPI, SMCO3, SMIM45, SNCB, SNX32, SOCS3, SOWAHB, SOX2, SP5, SPATA31E1, SPEG, SPHK1, SPIB, SPMAP2, SPOCD1, SPOCK1, SPON2, SPRED3, SRPX, SRPX2, SSC5D, STEAP1B, STEAP3, STMN2, STOML3, STRA6, SULT2B1, SUSD4, SYT14, SYT3, SYT5, SYT9, TAC3, TAFA3, TAGLN3, TAL2, TBX18, TBX5, TCHH, TCN1, TDO2, TEDC2, TENM2, TENM3, TERT, TF, TFAP2A, TFF1, TFPI2, TFR2, TGFBI, TGM1, TGM4, TGM5, TICRR, TIMP1, TLCD3B, TLL2, TM4SF19, TMC3, TMC5, TMEM145, TMEM158, TMEM174, TMEM236, TMEM244, TMEM45A, TMEM63C, TMEM72, TMEM82, TMIGD1, TMPRSS6, TNFRSF17, TNIP3, TNNT1, TOP2A, TP73, TPBGL, TPSG1, TPX2, TREM1, TRIM10, TRIM15, TRIM46, TRIM72, TRIML2, TRNP1, TROAP, TRPM3, TRPM8, TSKU, TSLP, TSPEAR, TUBB2B, TUBB3, TUBB8, TWIST2, UBE2C, UBL4B, UCHL1, UCN2, UGT1A10, UGT1A8, UHRF1, ULBP1, UNC93A, UPK1A, UPK3B, UTS2R, VGF, VIL1, VSIG4, VSTM2L, VTN, VWA3B, WFDC10B, WFDC13, WFDC3, WFDC5, WNT10B, WNT2, WNT5A, WNT7B, WT1, ZCCHC12, ZFHX4, ZIC1, ZIC2, ZIC4, ZIC5, ZNF365, ZNF695, ZNF804B, ZP1, ZPLD1, ZSCAN10
